Paper: PMC6562805
Source: Rummagene, which extracts columns of genes from supplementary tables. Genes are given as human symbols even where the study used another organism, and not in the table's order.

Column: cells-08-00386.nxml--Antigen_Processing_and_Presentation_of_Peptide_Antigen_via_MHC_Class_II
Caption: A list of all overrepresented terms and statistics is provided in Supplementary Table S3. **Table 5**  List of up-regulated (left) and down-regulated (right) identified proteins from the “antigen processing and presentation of peptide antigen via MHC class II”, “proteasome-mediated ubiquitin-dependent protein catabolic process” and “proteasome” pathways. Protein FDR P values were < 0.001. Protein symbols correspond to homologue Homo sapiens proteins identified by sequence homology using Blast2GODownr.ProteinPSMA1PSMA2PSMA3PSMA4PSMA5PSMA6PSMA8PSMB1PSMB2PSMB4PSME2
Genes (7): ACTR1B AP2S1 CLTA DNM2 DYNC1H1 KIF15 PYCARD

Column: cells-08-00386.nxml--Unnamed_4
Genes (19): CD2AP DDB1 GCLC HSPA1A NPLOC4 PLAA PSMB3 PSMB6 PSMC2 PSMD13 PSMD2 PSMD4 PSME1 RACK1 RAD23A RPS27A UBB USP19 YOD1

Column: cells-08-00386.nxml--Unnamed_6
Genes (17): HSPA5 PSMA1 PSMA2 PSMA3 PSMA4 PSMA5 PSMA6 PSMA8 PSMB1 PSMB2 PSMB4 PSME2 RAD23B UBC UBR2 VCP WFS1

Column: cells-08-00386.nxml--Unnamed_8
Genes (7): PSMB3 PSMB6 PSMC2 PSMD13 PSMD2 PSMD4 PSME1

Column: cells-08-00386.nxml--Unnamed_10
Genes (11): PSMA1 PSMA2 PSMA3 PSMA4 PSMA5 PSMA6 PSMA8 PSMB1 PSMB2 PSMB4 PSME2
